Paper: PMC8024453
Source: Rummagene, which extracts columns of genes from supplementary tables. Genes are given as human symbols even where the study used another organism, and not in the table's order.

Column: sj-xlsx-6-gae-10.1177_25168657211008108.xlsx-Table_S1-Unnamed_13
Caption: sj-xlsx-6-gae-10.1177_25168657211008108 – Supplemental material for DNA Methylation at Birth is Associated with Childhood Serum Immunoglobulin E Levels  Click here for additional data file
Genes (169): ADAM2, ADARB2, AGXT2, ANK1, ARHGAP27, ARID3B, ATF6B, ATP6V1C2, ATPSCKMT, AZIN1, BIRC5, BMI1, CA10, CABP5, CACNG6, CALHM6, CAPN5, CCND1, CDK4, CGGBP1, CHD5, CHLSN, CLCA4, CLCN7, CLPTM1L, COA1, CPPED1, CPSF6, CTNS, CUL3, DBT, DDN, DDX60L, DLX2, DSCAML1, DTD1, EGFL8, EHD3, EHMT2, EPB41L4A, ERLIN2, FARP1, FBRSL1, FBXL17, FBXO6, FNDC7, GAB1, GAS1, GFPT2, GJB3, GRM4, GSR, HAPSTR1, HIPK2, HIPK3, HIVEP3, HLA-DOA, HMGCL, HNRNPM, HS3ST2, HSPA8, ICE1, IGF2BP3, IGF2R, IGSF10, IL27RA, IL36G, IQGAP3, ITGA9, ITPK1, KCNG2, KCNIP1, KCNQ2, KHDC4, KIAA0825, KIT, LEMD1, LEUTX, LHFPL3, MAML3, MAN2A1, MAPK8IP3, MCPH1, MCTP1, MIDEAS, MMP14, MORN1, MX1, MYO15B, NAV2, NFATC1, NLE1, NOS2, NXPH2, OLFM3, OR1A1, OR8B8, PCDHB15, PCGF3, PDE12, PDE6D, PDE8B, PDGFC, PEAR1, PINK1, PKD2L2, PLEKHG4B, POMT1, PPIL4, PPP1CB, PPP3CC, PRLH, PRRC2A, PTK2B, PWP1, RALGAPA1, RHOBTB2, RNF103, RNF34, ROBO3, RPTOR, RUFY1, RXYLT1, SAFB2, SDAD1, SDC2, SDE2, SETD1A, SGIP1, SLC12A7, SLC1A3, SLC39A10, SOX8, SPDYC, SRSF1, SSH2, STAT4, SUOX, TAF4, TESK2, THOP1, TIMELESS, TMCO6, TMEM102, TNXB, TRIB1, TRIM15, TRIM3, TRIP10, TRPV4, TTC1, TTR, UBE2W, UHMK1, UST, UTP3, VIPR2, VPS39, WFDC2, WNT7B, WRNIP1, YPEL2, ZAR1L, ZBTB7C, ZC2HC1C, ZCCHC7, ZNF510, ZNF524, ZNF579
